Gene lists read by software from the paper's tables and supplementary files (Rummagene). Names were converted to human gene symbols, whatever the organism studied; row order is not kept.

Genes (6): CS, TKT, DOLK, BTN1A1, PPP1CB, KY
Column: ECE3-11-2221-s002.docx-0-Unnamed_0; ECE3-11-2221.nxml--Unnamed_0
Caption: Table S2  Click here for additional data file

Paper: PMC7920770
